Paper: PMC11723624
Source: Rummagene, which extracts columns of genes from supplementary tables. Genes are given as human symbols even where the study used another organism, and not in the table's order.

Column: pone.0314114.s006.xlsx-Sheet1-Unnamed_0
Genes (79): ACO1 ACSF2 ACSL4 ALOX12 ALOX12B ALOX15 ALOX15B ALOX5 ALOXE3 ATG13 ATG16L1 ATG3 ATG4D ATG5 ATG7 ATP5MC3 BECN1 BID CARS1 CDKN2A CDO1 CHAC1 CS CYBB DPP4 DUOX1 DUOX2 EGFR EMC2 FLT3 G6PD GABARAPL1 GABARAPL2 GLS2 GOT1 HMOX1 HRAS IREB2 KEAP1 KRAS LPCAT3 MAP1LC3A MAPK1 MAPK14 MAPK3 MAPK8 MAPK9 MYB NCOA4 NOX1 NOX3 NOX4 NOX5 NRAS PARP12 PARP14 PARP16 PEBP1 PGD PHKG2 PIK3CA PRKAA2 RPL8 SAT1 SCP2 SLC1A5 SLC38A1 SNX4 SOCS1 TF TFR2 TFRC TP53 ULK1 ULK2 VDAC2 WIPI1 WIPI2 ZEB1

Column: pone.0314114.s006.xlsx-Sheet1-Unnamed_1
Genes (76): ABCC1 ACVR1B AEBP2 AGPAT3 AGPS AMN ANO6 AQP3 AQP5 AQP8 ATF3 ATF4 ATM BACH1 BAP1 BRPF1 CD82 CDCA3 CHP1 CTSB CYB5R1 CYP4F8 DCAF7 DNAJB6 EGLN2 ELAVL1 ELOVL5 EPAS1 FADS1 FAR1 FBXW7 GPAT4 GRIA3 HIF1A HILPDA HMGB1 IDH1 IFNG IL1B IL6 INTS2 LCE2C LIG3 LONP1 LPIN1 LYRM1 MIOX MLLT1 MMD MTDH NR1D1 NR1D2 OSBPL9 PANX1 PARP15 PEX10 PEX12 PEX2 PEX6 PHF21A POM121L12 POR PRKAA1 PTEN SELENOI SIRT1 SMAD7 TAFAZZIN TBK1 TGFBR1 TIMM9 TLR4 TNFAIP3 TTPA USP7 YY1AP1

Column: pone.0314114.s006.xlsx-Sheet1-Unnamed_2
Genes (67): ACADSB ACSL1 BRD7 CGAS CIRBP CLTRN CYGB DDR2 DLD DPEP1 FOXO4 GJA1 GSK3B GSTZ1 HDDC3 IDO1 IFNA1 IFNA10 IFNA13 IFNA14 IFNA16 IFNA17 IFNA2 IFNA21 IFNA4 IFNA5 IFNA6 IFNA7 IFNA8 KDM5A KLF2 LGMN MAP3K11 MAP3K14 MDM2 MDM4 MFN2 MIB2 MICU1 MTCH1 MYCN PAQR3 PEX3 PGRMC1 PPARG PRKCA QSOX1 SIRT3 SLC11A2 SLC25A28 SLC39A14 SLC39A7 SLC7A11 SMG9 SMPD1 SNCA SNX5 STING1 TGFB1 TOR2A TRIM21 TRIM46 TSC1 USP11 WWTR1 YAP1 YTHDC2

Column: pone.0314114.s006.xlsx-Sheet1-Unnamed_3
Genes (66): ACSL3 ADAM23 AKR1C1 AKR1C2 AKR1C3 BMAL1 BRD4 CA9 CBS CCDC6 CD44 CDKN1A CFL1 CISD1 CISD2 COX4I2 CPEB1 EGR1 ENPP2 FADS2 FANCD2 FH FTH1 FTMT GCLC GPX4 HELLS HSF1 HSPA5 HSPB1 ISCU JUN KDM5C KDM6B KMT2D LIFR METTL14 MIB1 MT1G MTOR MUC1 NDRG1 NF2 NFE2L2 NFS1 NQO1 OTUB1 PIEZO1 PLIN2 PML PRDX6 PTGS2 PTPN6 RARRES2 RB1 SCD SESN2 SLC3A2 SLC40A1 SQSTM1 SRC STAT3 TIMP1 TMBIM4 TP63 TRIM26

Column: pone.0314114.s006.xlsx-Sheet1-Unnamed_4
Genes (72): ABHD12 ACOT1 AHCY AIFM2 ALDH3A2 AR ARF6 ATF2 BCAT2 BRD2 BRD3 BRDT CAV1 CDH1 CHMP5 CHMP6 COPZ1 CP DAZAP1 DECR1 FNDC5 FTL FXN FZD7 GCH1 GDF15 GLRX5 HCAR1 IDH2 KDM3B LAMP2 MTF1 NCOA3 NEDD4 NEDD4L NOS2 NR4A1 NR5A2 NT5DC2 NUPR1 P4HB PANX2 PARK7 PARP1 PARP10 PARP11 PARP2 PARP3 PARP4 PARP6 PARP8 PARP9 PIR PLA2G6 PPARA PPP1R13L PRDX1 PROM2 RELA RPTOR RRM2 SIAH2 SLC16A1 SREBF1 SREBF2 STK11 SUV39H1 TFAM TFAP2A USP35 VDR ZFP36

Column: pone.0314114.s006.xlsx-Sheet1-Unnamed_5
Genes (55): ABCC5 ADAMTS13 ADIPOQ AKT1S1 ASAH2 BEX1 CAMKK2 CDC25A CHMP1A CISD3 CREB1 CREB3 CREB5 DHODH ECH1 ENO3 ETV4 EZH2 FABP4 FGF21 FURIN GALNT14 GSTM1 KDM4A KIF20A KLHDC3 LCN2 MAPKAP1 MARCHF5 MEF2C MGST1 MLST8 MPC1 MS4A15 PDK4 PDSS2 PEDS1 PPARD PROK2 PRR5 PTPN18 RBMS1 RICTOR SENP1 SIRT2 SIRT6 SOX2 SRSF9 TERT TMSB4X TMSB4Y TRIB2 TXN TYRO3 VCP

Column: pone.0314114.s016.xlsx-Hub_Gene_Interactions_with_RBP-Unnamed_1
Genes (53): ALYREF CELF2 CHTOP CSTF2 CSTF2T DDX21 DDX3X DDX54 DGCR8 DHX9 ELAVL1 ELAVL3 EWSR1 FIP1L1 FMR1 FUS HNRNPA2B1 HNRNPC HNRNPL HNRNPM HNRNPU IGF2BP1 IGF2BP2 IGF2BP3 LIN28B MBNL2 METTL3 NXF1 PCBP2 PTBP1 PUS10 QKI RBFOX2 RBMX RC3H1 RNPS1 SCAF4 SCAF8 SLBP SRSF1 SRSF2 SSB TAF15 TARDBP TIA1 U2AF2 UNK UPF1 YBX1 YTHDC1 YTHDF1 YTHDF2 YTHDF3

Column: pone.0314114.s016.xlsx-Hub_Gene_Interactions_with_RBP-Unnamed_2
Genes (6): GAS7 GBP5 HSD3B7 ITPKB NACC2 PARVG

Column: pone.0314114.s017.xlsx-Sheet1-Unnamed_0
Genes (5): ASCL1 BCL3 LMNB1 SIX5 TF
